Gene lists read by software from the paper's tables and supplementary files (Rummagene). Names were converted to human gene symbols, whatever the organism studied; row order is not kept.

Genes (486): DDX5, PSMA1, LSG1, XPOT, DUSP11, TRUB1, MYEF2, GFM2, RBM26, ZCCHC14, ARHGEF28, URB1, G3BP2, UTP18, SRP72, BAZ2B, MTO1, ZC3H12D, ZC3HAV1L, UPF2, RBM28, AFF3, DDX3X, LARP4B, DARS1, EARS2, HNRNPH1, DDX10, INTS6, SLTM, ZC3H10, GUF1, SMAD9, ATXN2, MTRF1L, PPWD1, PUS10, IPO7, TGS1, EIF3A, ERI2, LSM11, FASTKD3, MEX3C, MRPL32, ZFP36L2, EXOG, RBM20, API5, PRKDC, PCF11, FASTKD1, EXOSC9, THUMPD2, RBMS3, DDX21, ZFC3H1, SRP9, RIOK2, NKRF, TARBP1, UHMK1, DBR1, SMAD4, RBM44, DDX19B, GTPBP4, SECISBP2L, ZC3H7A, FAM120C, CNBP, DNAJC21, PRPF18, ENOX2, DARS2, DHX9, ZCCHC7, EDC4, LARP4, NOB1, TSR1, APOBEC1, CPEB2, HEATR1, ADAT2, CALR, MRPL24, CPEB4, SNW1, CCNT1, FAM120B, LUC7L3, THOC1, GPKOW, SETX, METTL3, GNL3L, ELAC1, GSPT2, LRRFIP1, TNRC6B, CPEB1, IGF2BP1, SETD1B, NXT2, RSRC1, MRPS33, SYNCRIP, MPHOSPH10, RBM7, DHX33, GTPBP10, SRSF2, FAM120A, NOC3L, CTU1, EIF4G2, ZC3H11A, SIDT1, WDR4, ATXN1, DDX6, MBNL1, DDX60, GEMIN2, NOP16, PRDX1, ALKBH5, TNPO1, ATXN1L, RANBP6, INTS8, ZRANB2, NMD3, TRIM21, PNPT1, GCFC2, TOP1, LIN28B, KPNB1, BZW2, SKIC8, MSI2, RRS1, PSIP1, ERN1, PDCD4, MRPS18B, PLD6, TLR8, ANG, SRSF4, DGCR8, JAKMIP1, TRUB2, ANKHD1, SMAD5, REPIN1, PTCD3, UTP14A, METTL5, RTCA, MRPL39, RBM47, MRPS31, NONO, DZIP1L, THOC5, NUP153, CNOT6L, CLK4, SPATS2L, HNRNPH2, DZIP3, TRIM71, RNASE13, MTIF3, RNMT, BZW1, REXO2, FMR1, RIOK3, SF3B1, SMG8, TNPO3, DZIP1, LRRC47, SON, DDX17, DHX32, TRMT10C, TPR, YTHDC2, RBM46, HEXIM1, HNRNPA2B1, PRPF40A, TERT, NSUN7, PAPOLA, SWT1, MEX3D, PAPOLG, CAPRIN1, PAIP2B, MRPL18, CWF19L2, LIN28A, ZC3H12C, EIF5B, ZC3H7B, DHX15, RO60, DHX30, STRBP, NCBP2, SMAD7, ZC3H8, TRMT61B, NSUN2, BAZ2A, PAN3, NSUN3, ESF1, MTREX, TDRD7, SRSF11, CSDE1, CPSF2, PABPN1, CLK1, ADARB1, RBMS1, CNOT6, TRIM56, INTS9, MEX3A, SSB, PUM2, PARP4, SCAF8, BCLAF1, SMAD1, STAU1, NSRP1, MTHFSD, TEP1, TRMT11, PIH1D2, DDX42, AFF1, RANBP17, ASH1L, SETD7, EIF4E3, HNRNPLL, IFIT2, PRPF3, FTSJ3, INTS2, EXO1, PPARGC1B, URB2, PPARGC1A, PPP1R10, TARS1, PRPF38B, FUBP1, EIF4E, NUP42, RBM17, PNLDC1, YTHDC1, ZC3H14, ZMAT3, XRN2, DDX50, RIGI, PNN, ALKBH1, NOM1, GSPT1, PTRHD1, AKAP1, RBM45, CELF1, AGFG1, CPSF6, CDC40, MCTS1, NOL11, RBFOX2, DNAAF2, TRMT10A, ACO1, IPO8, POLR2B, UTP20, RRP1B, ADAR, AKAP8, RC3H1, YTHDF2, CNOT7, TARDBP, RPP40, MBNL2, CRNKL1, DHX29, PTBP3, GFM1, SRSF5, CSTF2, DHX40, AGO1, ANKRD17, TRIM25, HARS2, CALR3, GPATCH4, CRYZ, ALKBH8, DNMT3B, STAU2, RBFOX3, MSL3, CCAR1, GRSF1, XPO4, WDR36, RNGTT, RPL39L, SRPK2, SRPRA, EIF4B, TNRC6A, CPEB3, RBM15, CEBPZ, ZFR2, SMG1, NOLC1, MRPL1, EIF2AK2, PDE12, CANX, THOC2, TDRKH, TYW5, RTF1, THUMPD1, CSTF3, KHNYN, AGO3, EIF5, NGDN, TSLIG3A, MRPS22, CNOT4, ZFR, PNO1, RNASEH1, CAPRIN2, ABCE1, SUZ12, TDRD9, CSDC2, TRA2A, RANBP2, RBPMS2, U2SURP, SRRM4, RBM27, HELZ2, KRR1, RBM33, HNRNPK, HTATSF1, AFF4, LUC7L2, UTP6, SNRNP48, CMTR2, TENT4B, ERI1, UNKL, CPSF4L, TRNT1, RBM41, SREK1, ZCCHC2, MTRF1, TFB2M, IGHMBP2, CSTF2T, HNRNPUL2, SMG7, RC3H2, POLR1E, SLBP, IARS2, TTF2, EIF5A2, FUBP3, HNRNPM, FASTKD2, PURA, NOVA2, XRN1, MKRN2, DDX27, LARP1B, CCNT2, MATR3, DHX36, ZCCHC24, PAIP1, TENT2, TLR7, NOL8, EIF2A, C1D, PABPC1L, FYTTD1, TARS3, IREB2, YARS2, SRSF10, SRBD1, WDR3, PARP12, DEK, SEPSECS, FXR1, EIF4A2, DDX46, SRRM2, IFIH1, MTIF2, EIF2AK3, TLR3, A1CF, DIS3L, KIN, TRMT13, TRMT2B, PRKRA, RNPC3, TFAM, DDX3Y, CELF3, PTRH1, PUM1, LRPPRC, NSUN4, PCBP2, AGO4, RNASE4, DHX58, GPATCH8, SMAD2, KHDRBS3, EIF2AK4, MEX3B, RPP25, UTP3, SRSF1, THOC7, RBM25, IARS1, RBM4B, TSEN15, RBBP6, TRDMT1, NARS2, EPRS1, PRPF39, CELF2, LARS1, TRMT6, YTHDF3, DICER1, NUFIP2, PRP4K, HABP4, DKC1
Column: ADVS-12-e05725-s006.xlsx-Upregulated_RBPs-Unnamed_1

Genes (390): RPS27, DDX28, RPS11, MRPL4, REXO1, RPL14, PARK7, RPL36A, MRPS28, OAS3, YARS1, RNASE6, CDK9, MRPS24, PPIE, YBX2, RPUSD1, DHX8, RPL37, MRPS16, NXT1, HNRNPD, MRM1, RALY, SNRPC, MRPL28, ZCCHC3, RPL10A, RPS23, NOP2, RPS5, SYMPK, ABCF1, EIF4A3, ZMAT5, SF3B5, POLR2L, PCBP3, GAR1, IGF2BP3, SARNP, POLR2I, TRMT112, MRPS11, DND1, EFTUD2, BUD13, RNASEH2B, PEG10, EIF1, ZCCHC17, CSTF1, RPS21, ERI3, SMAD6, RPL29, SMG9, CLASRP, BRCA1, YBX3, SNRPD2, SMN1, UBTF, PQBP1, MEPCE, LSM4, RRP15, RPL9, MRPL23, DDX56, MRPL30, LSM10, PRR3, USB1, KARS1, RPP25L, ENDOV, RIOK1, BOP1, RPS18, NOP58, PUS1, FASTK, BARD1, TRMU, MRPL54, RPS13, LENG9, CCDC86, TUT1, NOP10, TSR3, WRAP53, RUVBL2, RBM43, PRIM1, SF3B4, MOV10, EIF3H, DHX38, BYSL, RPL23, MRPL40, SAFB2, PUF60, DUS3L, RNASEH2A, XAB2, SYF2, U2AF2, ENDOU, EXOSC1, NHP2, GTPBP1, RPLP0, SRRM1, ISG20, RPL18, GNL1, EZH2, POLR2J, RPL10, FASTKD4, VARS1, RPS9, PWP2, RPL12, EEF1G, RPL36, POLR2G, SETD1A, MRPL2, TARBP2, PPP1R8, RBPMS, MRPL41, RPS28, SFSWAP, EIF3B, RPS20, IPO4, SNRPB, GTF3A, MRPL14, WDR83, DNMT1, MRPL17, RPL15, RPL26, RBM38, GTPBP2, RPL34, CNOT3, RRP36, THG1L, RPSA, NPM3, TFIP11, QTRT1, TIPARP, RPS4X, EIF3K, SNRPA, RPL32, RPL6, RDM1, HNRNPA1, LSM3, IPO13, AKAP8L, SNRPF, RPS8, EXOSC8, SART1, NPM2, RPL35A, PRPF40B, MVP, RPL31, RPL11, RPS26, ACIN1, RNASEL, TRMT1, DQX1, MRPS34, RPS15, CTU2, FAU, RPL13, NOC4L, RPUSD3, RPL7, RRP1, TSLIG3C, INTS5, SF3A2, DDX39B, U2AF1, EEF1D, DHX34, PIH1D1, FARSA, RPS6, RPL38, MRPL52, RPS24, NANOS3, ALYREF, ARL6IP4, RPS2, EIF3I, TRPT1, RPL23A, RPS16, SNRPG, RPL22, RPS29, PHF5A, WDR43, NSUN5, SRSF9, TRMT2A, EXOSC10, RPL19, MRPS26, RRP7A, R3HCC1, ATXN2L, NPM1, SMG5, MRPL55, RBM19, TSEN54, MKRN1, EIF5A, EIF3G, RPL17, EXOSC4, MRPL33, POLR2H, RPS14, RPL8, EXOSC2, IFIT1, NELFE, RPS19, HEXIM2, EEF2K, SRRT, NOL12, DDX41, PARS2, LCMT2, GTF2F1, MRPS6, FBL, LSM2, GEMIN7, EIF2AK1, TRMT61A, DXO, NOP56, HNRNPA0, DYNLL1, NUDT16L1, SF1, RPP38, LSM5, RNASEH2C, WDR46, THOC6, RPS25, LSM12, SNRNP70, TXNL4A, WARS1, MRPL48, MPHOSPH6, EIF1AD, RPL21, RPL27, DCPS, PRPF31, NSA2, PABPC4, MAZ, EIF4E2, MRPL27, SNRPD1, RPS19BP1, PABPC1, MRPL12, POLRMT, MRPL34, PINX1, RRP9, RPS7, MRTO4, MRPS18A, INTS1, GRWD1, RPL3, MRPS21, CPSF4, EEF1B2, EIF2B2, ZC3H3, RAN, RPL39, PES1, PPIH, RPL37A, RPLP1, RPS12, CMSS1, XPO7, RPL28, SNRPA1, NAA38, RPL35, CNP, GEMIN8, TSEN34, NOL9, DCP1B, RPL41, CNOT10, RUVBL1, SCAF1, SNRNP40, DDX18, MAK16, MRPL38, EIF3D, SNRNP25, TCERG1, DAZAP1, TBL3, CIRBP, RPL30, RPP21, SARS2, CACTIN, URM1, KGD4, RPS3, SUGP1, POLR2A, ZC3HC1, POLR2F, RPL13A, NOL10, RPL27A, TCOF1, ENDOG, FBXO17, MRPL11, POLR2E, RPL7A, EEF2, POP7, IGF2BP2, POLR1G, RPS17, DRG2, TRNAU1AP, RBM8A, EIF6, RPP30, EXOSC5, PCBP4, RBMX2, DNAJC17, RPS15A, RPL4, UBA52, RPLP2, PPAN, RPL18A, SF3A3, UBAP2, LSM7, RP9, ASCC1, FCF1, SNRPE, RPS27A, GAPDH, RPL24
Column: ADVS-12-e05725-s006.xlsx-Downregulated_RBPs-Unnamed_1

Paper: PMC12462980
